Paper: PMC2646797
Source: Rummagene, which extracts columns of genes from supplementary tables. Genes are given as human symbols even where the study used another organism, and not in the table's order.

Column: v1.xml-Table_2-Host_Gene
Genes (26): ACADVL, ARRB1, CERCAM, CHM, COPZ2, CTDSP1, CTDSPL, DNM3, EGFL7, EHD1, ELMO3, EVL, HNRNPK, HUWE1, MCM7, NFYC, NR6A1, PANK1, PANK2, PANK3, PPARGC1B, PTK2, SLIT2, SLIT3, SMC4, TRPM3
